Paper: PMC12363110
Source: Rummagene, which extracts columns of genes from supplementary tables. Genes are given as human symbols even where the study used another organism, and not in the table's order.

Column: 40001_2025_2955_MOESM5_ESM.csv--gene
Genes (121): ABCA13 ADAMTS12 ADAMTS20 AHNAK2 ANK2 ANKRD30A APOB ASPM ASTN1 ASXL3 BRINP3 CACNA1E CDH10 CDH12 CDH9 CNTNAP2 CNTNAP5 COL11A1 COL3A1 COL6A3 CPS1 CSMD1 CTNNA2 DMD DNAH5 DNAH7 DNAH8 DNAH9 DOCK2 DST EGFR EPHA5 FAM135B FAM47C FAT1 FAT3 FAT4 FBN2 FER1L6 FLG FLG2 FMN2 GPR158 GRIN2A HMCN1 HRNR KEAP1 KMT2C KRAS LRP1B LRP2 LRRC7 MAGEC1 MKI67 MUC16 MUC17 MXRA5 MYH1 MYH2 MYH7 MYH8 NALCN NAV3 NCKAP5 NEB NF1 NLRP3 NOTCH4 NPAP1 NRXN1 OBSCN PAPPA2 PCDH10 PCDH11X PCDH15 PCLO PEG3 PKD1L1 PKHD1L1 PLXNA4 PRDM9 PRUNE2 PTPRD PTPRZ1 PXDNL RELN RIMS2 RP1L1 RYR1 RYR2 RYR3 SETBP1 SI SLC8A1 SLITRK2 SNTG1 SORCS1 SORCS3 SPATA31A6 SPATA31D1 SPEF2 SPTA1 STK11 SYNE2 TAF1L TENM1 TLR4 TNN TNR TP53 TPTE TRPS1 TSHZ3 TTN USH2A XIRP2 ZFHX4 ZNF521 ZNF536 ZNF804A ZNF831
